Paper: PMC4659616
Source: Rummagene, which extracts columns of genes from supplementary tables. Genes are given as human symbols even where the study used another organism, and not in the table's order.

Column: pone.0143240.s010.docx-0-Unnamed_0
Caption: Data have been deposited to Dryad. Accession numbers are provided in **S4 Table**  Result of Next Generation Sequencing (NGS).(DOCX)  Click here for additional data file
Genes (41): BMI1, CDX1, CEP43, CLDN1, CRK, CRKL, CRX, DEK, DLX1, DLX2, DLX3, DLX4, DLX5, ELK1, ERBB3, ERG, ETAA1, ETS1, ETS2, ETV6, ETV7, FES, FEV, FGFR1OP2, FGR, FOS, FOSB, FYN, HHEX, HOXA1, HOXA10, HOXA11, HOXA3, HOXA5, HOXA6, HOXA9, HOXB1, HOXB13, HOXB2, HOXB4, HOXB5

Column: pone.0143240.s010.docx-1-Unnamed_0
Caption: Data have been deposited to Dryad. Accession numbers are provided in **S4 Table**  Result of Next Generation Sequencing (NGS).(DOCX)  Click here for additional data file
Genes (44): HOXB6, HOXB7, HOXB9, HOXC10, HOXC11, HOXC13, HOXC8, HOXC9, HOXD1, HOXD10, HOXD12, HOXD3, HOXD4, HOXD8, HOXD9, JUN, JUNB, KRAS, LCN2, LHX1, LHX2, LHX4, LHX5, LHX6, LHX8, LHX9, LYN, MAFB, MAFF, MAFG, MAS1, MAS1L, MEIS1, MEIS2, MEOX2, MOS, MSH2, MSX2, MYB, MYBL1, MYBL2, MYC, MYCL, NRAS

Column: pone.0143240.s010.docx-2-Unnamed_0
Caption: Data have been deposited to Dryad. Accession numbers are provided in **S4 Table**  Result of Next Generation Sequencing (NGS).(DOCX)  Click here for additional data file
Genes (49): PBX3, PBX4, PBXIP1, PDGFB, PIM1, PIM2, PIM3, POU2F2, POU2F3, POU4F3, POU5F1, POU6F1, PROX1, PTTG1, RAB10, RAB11A, RAB13, RAB14, RAB17, RAB18, RAB1A, RAB1B, RAB22A, RAB23, RAB25, RAB27B, RAB29, RAB2A, RAB2B, RAB30, RAB31, RAB33A, RAB34, RAB35, RAB37, RAB38, RAB3A, RAB3B, RAB3C, RAB3D, RAB40B, RAB4A, RAB5A, RAB5C, RAB6A, RAB6B, RAB7B, RAB8A, RAB8B

Column: pone.0143240.s010.docx-3-Unnamed_0
Caption: Data have been deposited to Dryad. Accession numbers are provided in **S4 Table**  Result of Next Generation Sequencing (NGS).(DOCX)  Click here for additional data file
Genes (37): EPCAM, IFT22, IFT27, RAB9A, RABL2B, RABL3, RAF1, RALA, RALB, RAN, RAP1A, RAP1B, RAP2B, RAP2C, RELB, RET, RRAS, RRAS2, SET, SIX1, SPI1, SSPN, TACSTD2, TGIF1, TGIF2, THRA, THRB, TIMP1, TLX1, TLX2, TLX3, TMEM205, USP4, VAX2, WT1, WTAP, YES1

Column: pone.0143240.s007.docx-0-Gene_Symbol
Caption: **S1 Table**  List of cDNAs included in Retroviral proto-oncogene and homeobox gene cDNA library.(DOCX)  Click here for additional data file
Genes (20): BMI1, CEP43, CLDN1, CRKL, ERBB3, ERG, ETAA1, ETS1, ETV6, FEV, FGFR1OP2, FGR, FOSB, HOXA11, HOXA6, HOXB1, HOXB13, HOXB2, HOXB4, HOXB5

Column: pone.0143240.s007.docx-1-Gene_Symbol
Caption: **S1 Table**  List of cDNAs included in Retroviral proto-oncogene and homeobox gene cDNA library.(DOCX)  Click here for additional data file
Genes (25): HOXC10, HOXC13, HOXC8, HOXC9, HOXD10, HOXD12, HOXD8, HOXD9, LHX1, LHX2, LHX4, LHX5, LHX6, LHX8, LHX9, LYN, MAFF, MAS1, MAS1L, MEIS1, MEIS2, MOS, MSH2, MYB, MYBL1

Column: pone.0143240.s007.docx-2-Gene_Symbol
Caption: **S1 Table**  List of cDNAs included in Retroviral proto-oncogene and homeobox gene cDNA library.(DOCX)  Click here for additional data file
Genes (10): PBX3, PBX4, PBXIP1, PIM3, POU2F2, POU2F3, POU4F3, POU5F1, POU6F1, PTTG1

Column: pone.0143240.s007.docx-4-Gene_Symbol
Caption: **S1 Table**  List of cDNAs included in Retroviral proto-oncogene and homeobox gene cDNA library.(DOCX)  Click here for additional data file
Genes (14): EPCAM, RET, SET, SSPN, TACSTD2, THRB, TLX1, TLX2, TLX3, TMEM205, USP4, WT1, WTAP, YES1
